Source: Rummagene, which extracts columns of genes from supplementary tables. Genes are given as human symbols even where the study used another organism, and not in the table's order.

Genes (16): ANO6 BIN2 CCNT1 CTNND1 DEPTOR EXOC4 EXT1 FIGNL2 LIMA1 LMBR1L OR5B21 RHEBL1 SCN8A SPATS2 WNT10B ZDHHC5
Column: vetsci-10-00581.nxml--Gene
Caption: 27 had seven highly significant haplotypes ranging from 2 to 12 SNPs in size (**Table 7**)  Frequency of homozygosity in lymphoma cases (N = 31) and controls (N = 119) at highly significant haplotypes (p < 0.0001) from a logistic regression of haplotype blocks for chromosome 27. Genes in the region were fetched from the NCBI (CanFam3.1, assembly GCF_000002285.3). Lym = lymphoma; Cont = controlsSPATS2BIN2SCN8ACCNT1LOC111092890WNT10B

Genes (5): BIN2 CCNT1 SCN8A SPATS2 WNT10B
Column: vetsci-10-00581.nxml--Genes_in_Region

Paper: PMC10536503
